Source: Rummagene, which extracts columns of genes from supplementary tables. Genes are given as human symbols even where the study used another organism, and not in the table's order.

Genes (633): ABCB7, ABHD16A, ABHD3, ACADL, ACADVL, ACD, ACOT8, ACOX1, ACSBG1, ACSL5, ADAM2, ADAMTS14, ADAMTS18, ADAMTS20, ADCY9, ADGRE1, ADGRF1, ADGRF5, ADRA1D, AEBP1, AFF3, AFM, AFTPH, AIPL1, AKAP10, AKAP12, AKAP13, AKAP6, AKAP9, ALCAM, ALDH1L1, ANAPC4, ANGPTL4, ANGPTL8, ANKIB1, ANKRD12, ANKS1A, ANKS3, ANO3, ANXA7, AP1M2, APEX2, APOB, APOBEC1, APOH, ARHGAP18, ARHGAP29, ARHGAP45, ARHGEF10L, ARHGEF11, ARVCF, ASB12, ASCC1, ASCL4, ATAD5, ATF4, ATF6B, ATG16L2, ATOSA, ATP13A3, ATP2A1, ATP2B4, ATP8A2, ATRN, AURKAIP1, BCAM, BCAN, BCO2, BDP1, BFSP1, BICC1, BIRC3, BLM, BOD1L1, BRD4, BRF2, BSN, BUB1, C10orf105, C10orf71, C11orf16, C11orf42, C16orf54, C1RL, C1orf35, C4BPA, C5, C6, C6orf132, C6orf58, CABYR, CACNA1E, CACNA1F, CACNA1G, CADM2, CAMKK1, CCDC116, CCDC14, CCDC157, CCDC171, CCDC66, CCDC73, CCDC81, CCPG1, CCR7, CD109, CD19, CD200, CD248, CD300LG, CDC14B, CDC23, CDC42BPG, CDC45, CDCP1, CDH3, CDHR3, CEMIP2, CEND1, CEP128, CEP170, CEP290, CFAP263, CFAP65, CFP, CHRD, CHTF18, CHUK, CLEC4D, CLMN, CNOT12, CNST, COL16A1, COL17A1, COL22A1, COL3A1, COL4A1, COL4A5, COL4A6, COX16, COX7A2L, CPA6, CPAP, CPED1, CPNE5, CPXM1, CSF3R, CTCFL, CTNS, CXCR3, CYP17A1, DARS2, DAXX, DBR1, DBT, DCHS1, DCHS2, DDRGK1, DDX10, DENND3, DEPP1, DHODH, DHX37, DHX57, DHX9, DLEC1, DNMBP, DQX1, DRC7, DUSP11, DUSP5, EFCAB6, EFHB, EIPR1, ELOVL1, ELP2, ENPP1, ENPP2, ENTHD1, ENTREP1, ENTREP2, EOMES, ERCC6, ERI2, ERICH3, ERMARD, ERN1, ESYT3, ETAA1, ETFBKMT, ETV2, EXO5, F10, F3, F8, FAAP100, FAF1, FAM120B, FAM151A, FAM163A, FAM167A, FAM193A, FANCD2, FANCE, FANCF, FASN, FAT4, FBF1, FBXO6, FGA, FGD3, FGD5, FH, FHAD1, FMO3, FOXH1, FOXI3, FRA10AC1, FRAS1, FREM2, FRMD5, FUCA1, FXR2, FYCO1, GAL, GALNT15, GALNT5, GCC1, GCC2, GCM2, GDF2, GDF9, GDPD3, GEN1, GHRL, GIGYF2, GK5, GM2A, GNB1L, GNPAT, GOLGA5, GPATCH4, GPR107, GRB7, GRIP1, GSTZ1, GTF3C1, GTSE1, HABP2, HACL2, HAO2, HFM1, HIPK4, HIVEP3, HMGCR, HPGD, HPS4, HPSE, HS3ST1, HSD17B13, HTATSF1, HTR6, HTT, HYAL2, ICE1, ICE2, ICOS, IGFBP3, IGSF6, IL12RB2, IL1RN, IL21, IL22RA1, IL23R, IL33R, ILDR1, IQCC, IQCF1, IRAK2, ISM1, ISM2, ITGAE, ITIH1, ITIH4, IZUMO1, JADE3, JHY, JMJD1C, KARS1, KAT14, KAT6B, KATNIP, KBTBD12, KCTD19, KDM4C, KIAA1755, KIF12, KIF22, KITLG, KLHDC7A, KLK6, KMT2C, KMT2E, KRI1, KRT36, KRT78, KRT84, L3HYPDH, LAMB3, LARGE2, LARS2, LATS1, LBX2, LCA5, LCP2, LCT, LDHD, LDLRAP1, LETMD1, LGALS3BP, LGMN, LIG3, LIPC, LIPK, LMF2, LRP10, LRP8, LRRC56, LSG1, LTBP1, LTBP3, MAK, MAP1A, MAP1B, MAP7D3, MARF1, MATK, MATN4, MAVS, MBOAT1, MEP1A, MFN2, MIA3, MIEF2, MIP, MLH3, MMAA, MOK, MRE11, MRPL18, MRPL58, MRPS28, MRPS9, MS4A2, MTG2, MTHFD1, MTIF2, MTMR3, MTMR7, MUS81, MYH3, MYO18B, MYOM3, MYRIP, MZF1, NBEAL1, NCAPH, NDUFS5, NEIL2, NES, NFE2L3, NIBAN1, NLRC5, NLRP5, NME8, NOC2L, NPHS1, NUP210L, NUSAP1, NVL, OCLN, ODAD1, OGN, OIP5, OMA1, ORC2, OSCP1, OSER1, OSGIN1, P2RX4, PACS2, PADI4, PAPLN, PAPPA2, PARP14, PARP2, PASK, PCK1, PDE4DIP, PDSS1, PECAM1, PERM1, PGAP3, PGLYRP2, PGRMC1, PIK3C2B, PITRM1, PIWIL2, PJA2, PKD1, PKMYT1, PLA1A, PLA2G4F, PLCB3, PLCG2, PLEKHG1, PLEKHH1, PLEKHM3, PLSCR4, PML, PMVK, PODXL2, POLA2, POLR1H, POLRMT, PPEF1, PPFIA4, PPP1R15B, PPRC1, PRAM1, PRELP, PREPL, PRF1, PRIMPOL, PRKAG3, PRODH2, PRRC2A, PTGR1, PTS, PWWP3A, RAB34, RABL6, RAPH1, RBKS, RBM44, REC8, RFNG, RHBDL2, RIF1, RIPOR1, RMP64, RNF44, RPGR, RPS6KC1, RUBCNL, RWDD2B, SACK1G, SARM1, SBF2, SCAMP3, SCFD2, SCN4A, SCNN1A, SCYL3, SDE2, SEC16A, SEC23IP, SEMA3B, SEMA3D, SENP6, SERPINA11, SERPINF2, SERPING1, SETBP1, SETX, SHROOM1, SIAE, SIGLEC1, SIN3B, SLC16A9, SLC17A1, SLC19A2, SLC22A16, SLC27A6, SLC28A1, SLC36A2, SLC37A2, SLC39A4, SLC39A7, SLC5A12, SLC60A1, SLC68A1, SLC6A12, SLC7A2, SLX4, SMPD1, SMYD4, SOAT2, SPAG9, SPATC1, SPINK6, SPR, SRBD1, SRD5A3, SRFBP1, SSPN, ST18, ST6GALNAC2, STAG3, STARD13, STARD8, STIL, STK24, STOX1, STOX2, STRN4, SUSD1, SWSAP1, SWT1, SYCP2L, SYDE1, SYNE3, SYNE4, SYNRG, SYT16, SYTL4, SYTL5, TAF1B, TAPBP, TBC1D2, TBC1D32, TBL3, TBX10, TCF3, TCN2, TCP11L2, TCTN3, TDRD1, TERF2IP, TESK2, TEX11, TFR2, TFRC, TGM3, THBD, THUMPD2, TINF2, TIPIN, TJP2, TKT, TLR3, TM7SF3, TMEM101, TMEM108, TMEM131L, TMEM38B, TMPRSS13, TMPRSS4, TNC, TNF, TNS4, TONSL, TOP2A, TP53, TRAK2, TRAP1, TRMT10C, TRPC4, TRPM6, TRPV1, TSC22D2, TSGA10IP, TSHZ3, TTC21A, TTI1, TTI2, TTLL4, TXNDC11, TXNDC15, TYMS, UBE4B, UBXN11, UMODL1, UNC45A, URB1, UROC1, USP36, USP43, USPL1, UTP20, UTP3, VAV1, VMO1, VRK3, VSIR, WDFY4, WDHD1, WDR86, WDR90, WNK2, WNK3, XRCC1, XRCC5, YTHDF1, ZC3H3, ZC3H6, ZC3HAV1, ZFAND2A, ZFHX3, ZFPM1, ZFYVE16, ZFYVE26, ZMAT1, ZMYM5, ZMYND15, ZNF106, ZNF142, ZNF169, ZNF185, ZNF23, ZNF382, ZNF394, ZNF407, ZNF408, ZNF438, ZNF473, ZNF644, ZNF687, ZNF804A, ZP2, ZSCAN10, ZSWIM3, ZZZ3
Column: mmc10.xlsx-Table_S9-Unnamed_36

Genes (632): ABCB7, ABHD16A, ABHD3, ACADL, ACADVL, ACD, ACOT8, ACOX1, ACSBG1, ACSL5, ADAM2, ADAMTS14, ADAMTS18, ADAMTS20, ADCY9, ADGRE1, ADGRF1, ADGRF5, ADRA1D, AEBP1, AFF3, AFM, AFTPH, AIPL1, AKAP10, AKAP12, AKAP13, AKAP6, AKAP9, ALCAM, ALDH1L1, ANAPC4, ANGPTL4, ANGPTL8, ANKIB1, ANKRD12, ANKS1A, ANKS3, ANO3, ANXA7, AP1M2, APEX2, APOB, APOBEC1, APOH, ARHGAP18, ARHGAP29, ARHGAP45, ARHGEF10L, ARHGEF11, ARVCF, ASB12, ASCC1, ASCL4, ATAD5, ATF4, ATF6B, ATG16L2, ATOSA, ATP13A3, ATP2A1, ATP2B4, ATP8A2, ATRN, AURKAIP1, BCAM, BCAN, BCO2, BDP1, BFSP1, BICC1, BIRC3, BLM, BOD1L1, BRD4, BRF2, BSN, BUB1, C10orf105, C10orf71, C11orf16, C11orf42, C16orf54, C1RL, C1orf35, C4BPA, C5, C6, C6orf132, C6orf58, CABYR, CACNA1E, CACNA1F, CACNA1G, CADM2, CAMKK1, CCDC116, CCDC14, CCDC157, CCDC171, CCDC66, CCDC73, CCDC81, CCPG1, CCR7, CD109, CD19, CD200, CD248, CD300LG, CDC14B, CDC23, CDC42BPG, CDC45, CDCP1, CDH3, CDHR3, CEMIP2, CEND1, CEP128, CEP170, CEP290, CFAP263, CFAP65, CFP, CHRD, CHTF18, CHUK, CLEC4D, CLMN, CNOT12, CNST, COL16A1, COL17A1, COL22A1, COL3A1, COL4A1, COL4A5, COL4A6, COX16, COX7A2L, CPA6, CPAP, CPED1, CPNE5, CPXM1, CSF3R, CTCFL, CTNS, CXCR3, CYP17A1, DARS2, DAXX, DBR1, DBT, DCHS1, DCHS2, DDRGK1, DDX10, DENND3, DEPP1, DHODH, DHX37, DHX57, DHX9, DLEC1, DNMBP, DQX1, DRC7, DUSP11, DUSP5, EFCAB6, EFHB, EIPR1, ELOVL1, ELP2, ENPP1, ENPP2, ENTHD1, ENTREP1, ENTREP2, EOMES, ERCC6, ERI2, ERICH3, ERMARD, ERN1, ESYT3, ETAA1, ETFBKMT, ETV2, EXO5, F10, F3, F8, FAAP100, FAF1, FAM120B, FAM151A, FAM163A, FAM167A, FAM193A, FANCD2, FANCE, FANCF, FASN, FAT4, FBF1, FBXO6, FGA, FGD3, FGD5, FH, FHAD1, FMO3, FOXH1, FOXI3, FRA10AC1, FRAS1, FREM2, FRMD5, FUCA1, FXR2, FYCO1, GAL, GALNT15, GALNT5, GCC1, GCC2, GCM2, GDF2, GDF9, GDPD3, GEN1, GHRL, GIGYF2, GK5, GM2A, GNB1L, GNPAT, GOLGA5, GPATCH4, GPR107, GRB7, GRIP1, GSTZ1, GTF3C1, GTSE1, HABP2, HACL2, HAO2, HFM1, HIPK4, HIVEP3, HMGCR, HPGD, HPS4, HPSE, HS3ST1, HSD17B13, HTATSF1, HTR6, HTT, HYAL2, ICE1, ICE2, ICOS, IGFBP3, IGSF6, IL12RB2, IL1RN, IL21, IL22RA1, IL23R, IL33R, ILDR1, IQCC, IQCF1, IRAK2, ISM1, ISM2, ITGAE, ITIH1, ITIH4, IZUMO1, JADE3, JHY, JMJD1C, KARS1, KAT14, KAT6B, KATNIP, KBTBD12, KCTD19, KDM4C, KIAA1755, KIF12, KIF22, KITLG, KLHDC7A, KLK6, KMT2C, KMT2E, KRI1, KRT36, KRT78, KRT84, L3HYPDH, LAMB3, LARGE2, LARS2, LATS1, LBX2, LCA5, LCP2, LCT, LDHD, LDLRAP1, LETMD1, LGALS3BP, LGMN, LIG3, LIPC, LIPK, LMF2, LRP10, LRP8, LRRC56, LSG1, LTBP1, LTBP3, MAK, MAP1A, MAP1B, MAP7D3, MARF1, MATK, MATN4, MAVS, MBOAT1, MEP1A, MFN2, MIA3, MIEF2, MIP, MLH3, MMAA, MOK, MRE11, MRPL18, MRPL58, MRPS28, MRPS9, MS4A2, MTG2, MTHFD1, MTIF2, MTMR3, MTMR7, MUS81, MYH3, MYO18B, MYOM3, MYRIP, MZF1, NBEAL1, NCAPH, NDUFS5, NEIL2, NES, NFE2L3, NIBAN1, NLRC5, NLRP5, NME8, NOC2L, NPHS1, NUP210L, NUSAP1, NVL, OCLN, ODAD1, OGN, OIP5, OMA1, ORC2, OSCP1, OSER1, OSGIN1, P2RX4, PACS2, PADI4, PAPLN, PAPPA2, PARP14, PARP2, PASK, PCK1, PDE4DIP, PDSS1, PECAM1, PERM1, PGAP3, PGLYRP2, PGRMC1, PIK3C2B, PITRM1, PIWIL2, PJA2, PKD1, PKMYT1, PLA1A, PLA2G4F, PLCB3, PLCG2, PLEKHG1, PLEKHH1, PLEKHM3, PLSCR4, PML, PMVK, PODXL2, POLA2, POLR1H, POLRMT, PPEF1, PPFIA4, PPP1R15B, PPRC1, PRAM1, PRELP, PREPL, PRF1, PRIMPOL, PRKAG3, PRODH2, PRRC2A, PTGR1, PTS, RAB34, RABL6, RAPH1, RBKS, RBM44, REC8, RFNG, RHBDL2, RIF1, RIPOR1, RMP64, RNF44, RPGR, RPS6KC1, RUBCNL, RWDD2B, SACK1G, SARM1, SBF2, SCAMP3, SCFD2, SCN4A, SCNN1A, SCYL3, SDE2, SEC16A, SEC23IP, SEMA3B, SEMA3D, SENP6, SERPINA11, SERPINF2, SERPING1, SETBP1, SETX, SHROOM1, SIAE, SIGLEC1, SIN3B, SLC16A9, SLC17A1, SLC19A2, SLC22A16, SLC27A6, SLC28A1, SLC36A2, SLC37A2, SLC39A4, SLC39A7, SLC5A12, SLC60A1, SLC68A1, SLC6A12, SLC7A2, SLX4, SMPD1, SMYD4, SOAT2, SPAG9, SPATC1, SPINK6, SPR, SRBD1, SRD5A3, SRFBP1, SSPN, ST18, ST6GALNAC2, STAG3, STARD13, STARD8, STIL, STK24, STOX1, STOX2, STRN4, SUSD1, SWSAP1, SWT1, SYCP2L, SYDE1, SYNE3, SYNE4, SYNRG, SYT16, SYTL4, SYTL5, TAF1B, TAPBP, TBC1D2, TBC1D32, TBL3, TBX10, TCF3, TCN2, TCP11L2, TCTN3, TDRD1, TERF2IP, TESK2, TEX11, TFR2, TFRC, TGM3, THBD, THUMPD2, TINF2, TIPIN, TJP2, TKT, TLR3, TM7SF3, TMEM101, TMEM108, TMEM131L, TMEM38B, TMPRSS13, TMPRSS4, TNC, TNF, TNS4, TONSL, TOP2A, TP53, TRAK2, TRAP1, TRMT10C, TRPC4, TRPM6, TRPV1, TSC22D2, TSGA10IP, TSHZ3, TTC21A, TTI1, TTI2, TTLL4, TXNDC11, TXNDC15, TYMS, UBE4B, UBXN11, UMODL1, UNC45A, URB1, UROC1, USP36, USP43, USPL1, UTP20, UTP3, VAV1, VMO1, VRK3, VSIR, WDFY4, WDHD1, WDR86, WDR90, WNK2, WNK3, XRCC1, XRCC5, YTHDF1, ZC3H3, ZC3H6, ZC3HAV1, ZFAND2A, ZFHX3, ZFPM1, ZFYVE16, ZFYVE26, ZMAT1, ZMYM5, ZMYND15, ZNF106, ZNF142, ZNF169, ZNF185, ZNF23, ZNF382, ZNF394, ZNF407, ZNF408, ZNF438, ZNF473, ZNF644, ZNF687, ZNF804A, ZP2, ZSCAN10, ZSWIM3, ZZZ3
Column: mmc10.xlsx-Table_S9-Unnamed_37

Genes (1742): A1BG, A2M, AARS2, AASS, ABCA1, ABCB8, ABCC10, ABCC2, ABCG5, ABHD11, ABL1, ABLIM2, ACAD9, ACADSB, ACAN, ACKR2, ACLY, ACOD1, ACOT11, ACR, ACSBG1, ACSL5, ACTN3, ADA, ADAD1, ADAD2, ADAM15, ADAM17, ADAM2, ADAM32, ADAM33, ADAM8, ADAM9, ADAMDEC1, ADAMTS16, ADAMTSL1, ADAMTSL2, ADAP1, ADCY10, ADGRA3, ADGRD1, ADGRG2, ADGRG3, ADGRG5, ADGRG6, AEBP1, AFAP1, AFAP1L1, AFM, AFTPH, AGGF1, AGPAT2, AGRN, AHSG, AK8, AKAP11, AKAP13, AKAP9, AKNA, ALB, ALDH16A1, ALDH1A3, ALDH3A2, ALDH8A1, ALG14, ALG5, ALPK2, ALPK3, ALPL, AMBN, AMER1, ANAPC4, ANK1, ANKFY1, ANKLE2, ANKMY2, ANKRD11, ANO2, ANO5, ANPEP, ANTXR2, AP3B1, AP3B2, APBB1IP, APEX2, APLF, APMAP, APOA2, APOA5, APOB, APOH, APPL2, ARHGAP15, ARHGAP18, ARHGAP20, ARHGAP21, ARHGAP27, ARHGAP30, ARHGAP31, ARHGAP32, ARHGAP35, ARHGAP36, ARHGEF10, ARHGEF10L, ARHGEF11, ARHGEF12, ARHGEF17, ARHGEF40, ARID4A, ARSA, ARSK, ARVCF, ASB2, ASB9, ASCC2, ASH1L, ASXL1, ASXL2, ATAD5, ATF4, ATF7IP2, ATM, ATP10B, ATP12A, ATP13A2, ATP13A4, ATP4B, ATP6V0D2, ATXN7L1, AUH, AXDND1, B3GLCT, BAG5, BAG6, BAIAP3, BANK1, BANP, BBS10, BBS9, BCAM, BCAN, BCAR3, BCAT1, BCCIP, BCL2L15, BCL9, BCL9L, BCLAF3, BCO1, BCO2, BCOR, BCR, BDKRB2, BDP1, BIN2, BIRC3, BLTP3B, BMAL2, BMP15, BMP6, BNIP5, BOC, BPI, BRAP, BRD7, BRME1, BRWD3, BSN, BTD, BTNL9, BUB1, BUB1B, C10orf71, C10orf90, C16orf54, C18orf54, C1GALT1, C1QTNF2, C1orf116, C1orf141, C1orf74, C2CD3, C5orf34, C6orf58, C7, C8orf34, C8orf74, CA12, CABCOCO1, CABIN1, CABYR, CACNA1E, CACNG5, CAD, CALCR, CALHM2, CALHM6, CANX, CAPN10, CARS1, CASKIN2, CASP8AP2, CASS4, CATSPER3, CATSPER4, CBLN3, CC2D2A, CCDC110, CCDC112, CCDC138, CCDC141, CCDC146, CCDC157, CCDC158, CCDC160, CCDC175, CCDC178, CCDC191, CCDC30, CCDC40, CCDC51, CCDC59, CCDC66, CCDC73, CCDC78, CCDC81, CCDC82, CCDC83, CCDC85A, CCDC88A, CCDC88B, CCDC88C, CCL1, CCL25, CCP110, CCR10, CCR5, CCR8, CCSAP, CCSER2, CD101, CD109, CD151, CD163, CD19, CD22, CD244, CD2AP, CD3D, CD48, CD6, CD74, CD79B, CD82, CD83, CD84, CDADC1, CDC42BPB, CDC45, CDCA3, CDCP1, CDH1, CDH12, CDH19, CDH20, CDH4, CDHR1, CDHR4, CDK18, CDON, CDT1, CEBPZ, CENPC, CENPE, CENPQ, CEP104, CEP128, CEP162, CEP164, CEP250, CEP290, CEP44, CEP57L1, CEP63, CEP68, CEP70, CERK, CERS4, CERS5, CFAP126, CFAP20DC, CFAP251, CFAP276, CFAP43, CFAP65, CFAP97, CFI, CFP, CFTR, CHAF1A, CHCHD6, CHDH, CHRDL2, CHRND, CHST10, CHST15, CHTF18, CHUK, CIART, CIC, CIITA, CIPC, CIZ1, CKAP2L, CLASP2, CLCA1, CLDN15, CLDN18, CLEC16A, CLEC1B, CLEC4D, CLGN, CLHC1, CLIP1, CLK1, CLMN, CLNK, CMBL, CNGA4, CNOT12, CNST, CNTLN, CNTNAP4, CNTRL, COG5, COIL, COL10A1, COL14A1, COL15A1, COL17A1, COL22A1, COL27A1, COL4A1, COL4A4, COL4A5, COL4A6, COL6A6, COL7A1, COL8A1, COL9A3, COPG1, COQ2, CORIN, COX15, CP, CPA1, CPA6, CPAP, CPD, CPED1, CPM, CPQ, CPS1, CPT1C, CPT2, CPVL, CRAMP1, CREB3, CREB3L4, CRPPA, CRTC3, CRYBG2, CSF1, CSF1R, CSF2, CSF3R, CSRP1, CST7, CTBP2, CTC1, CTCFL, CTSA, CTSO, CTSW, CTU2, CUBN, CUL1, CUL7, CUL9, CX3CR1, CXCL16, CXCR3, CYP17A1, CYP1A1, CYP1B1, CYP27A1, CYP27B1, CYP4V2, DACT1, DACT2, DARS2, DBF4, DBX1, DCHS1, DCHS2, DCLRE1A, DCLRE1C, DCP2, DCSTAMP, DCT, DDIAS, DDIT4L, DDR2, DDX10, DENND2D, DEPDC1, DEPDC5, DFFB, DGKE, DGKH, DHRS1, DHX32, DHX34, DHX37, DIPK1C, DIS3, DLEC1, DLK2, DMBT1, DMRT1, DMXL1, DNA2, DNAAF1, DNAAF5, DNAAF8, DNAJC1, DNASE1L3, DNMBP, DNTT, DOCK1, DOK1, DOK7, DOP1A, DOP1B, DPH1, DPH2, DPP7, DRC11, DRC2, DRC7, DRD3, DSC2, DSC3, DSG2, DSG3, DSN1, DTHD1, DUS2, DUSP11, DYNC2I2, E2F7, E2F8, ECI1, ECM1, ECM2, ECT2, EDEM3, EFCAB5, EFCAB6, EFHB, EHBP1L1, EHF, EIF2A, EIF2AK3, EIF2AK4, EIF4EBP1, EIF4H, EIF5B, EIPR1, ELAC2, ELP2, EMB, EMILIN2, ENPP3, ENTR1, ENTREP2, EP300, EPAS1, EPB41L5, EPB42, EPCAM, EPG5, EPGN, EPHX2, EPS15, EPS8L3, ERCC6, ERCC6L, ERI2, ERICH3, ERMARD, ERN2, ERO1B, ERP27, ESCO1, ESR1, ESYT1, ETAA1, EVC2, EXD1, EXOSC7, F10, F11R, F13A1, F2, F2R, F2RL1, F5, F8, F9, FAAH, FADS2, FAM124B, FAM131C, FAM135A, FAM13A, FAM149B1, FAM151A, FAM161A, FAM171A2, FAM185A, FAM194C, FAM227A, FAN1, FANCA, FAR1, FAR2, FASN, FAT4, FBH1, FBXO25, FBXO34, FBXO43, FBXO6, FBXW9, FCMR, FGD3, FGD4, FGD6, FGFRL1, FGG, FGR, FH, FHAD1, FHOD1, FIBCD1, FIRRM, FKBP15, FLI1, FLT1, FN3K, FNDC1, FNIP1, FOXN4, FOXRED1, FRAS1, FREM1, FREM2, FRK, FRMD3, FRMD8, FSAF1, FSD2, FSIP1, G2E3, GAB3, GAK, GAL, GALC, GALNT15, GANC, GARIN2, GAS2L1, GAS2L3, GBA2, GBF1, GC, GCC2, GCM2, GEMIN5, GEN1, GGCX, GIT2, GK5, GLB1, GLCCI1, GLDN, GLMP, GM2A, GNL3, GOLGA1, GOLGA3, GOLGA4, GOLGB1, GOLIM4, GOLPH3L, GOPC, GP2, GPALPP1, GPAM, GPAT2, GPATCH3, GPATCH4, GPC1, GPR156, GPR39, GPR55, GPR84, GPRC5A, GPRIN1, GPRIN3, GRAMD1A, GRAMD1B, GRAMD4, GRHL2, GRIN2A, GSDMD, GSTO2, GSTZ1, GTF3A, GTF3C4, GTF3C6, GTPBP3, GTPBP8, GTSE1, GUCY2C, GZMA, H1-8, H6PD, HABP2, HABP4, HACD3, HAO2, HAPLN1, HARS2, HASPIN, HAUS5, HAUS8, HCK, HDAC5, HEATR3, HEBP2, HECW1, HEG1, HELB, HELQ, HES6, HGFAC, HGS, HIVEP2, HIVEP3, HK3, HMGCL, HMGCR, HOXD1, HPS1, HPS4, HPS5, HR, HROB, HS1BP3, HSD11B1, HSD17B3, HSD17B7, HSDL2, HSH2D, HSPG2, HTT, HUNK, HYLS1, HYOU1, IARS1, IBTK, ICE1, ICE2, IDNK, IDO1, IDO2, IER2, IFIH1, IFNK, IFNLR1, IFT74, IGF2, IGF2R, IGFALS, IGHMBP2, IGSF1, IGSF21, IGSF23, IGSF5, IKBKG, IKZF3, IL12B, IL12RB1, IL1A, IL1RN, IL21, IL21R, IL22RA1, IL22RA2, IL33, IL5RA, IL6, IL7R, IMMP2L, INHA, INHBC, INPP5A, INPP5D, INPP5K, INSYN2A, INTS2, IQCC, IQCN, IQGAP3, IRAK1, IRAK4, IRF2, IRF3, ISG20L2, ISLR2, ITGA2B, ITGAE, ITIH1, ITIH4, ITIH5, ITSN2, JADE3, JAML, JCAD, JMY, KANK1, KANSL3, KAT6A, KATNIP, KCNA1, KCNAB3, KCNMB1, KCNN4, KCNU1, KCNV2, KDM8, KEL, KIAA0586, KIAA1210, KIAA1549, KIAA1614, KIAA1671, KIAA1755, KIF19, KIF24, KIFC2, KIZ, KLC3, KLF1, KLF11, KLHDC7A, KLHL38, KLK6, KMO, KMT2A, KMT2C, KRT84, L3MBTL2, LACTB2, LAG3, LAMA1, LAMA2, LAMA3, LAMA4, LAMC3, LAMP2, LARS1, LBR, LCA5, LCT, LDAH, LDB3, LETM2, LGALS3BP, LHFPL7, LIG1, LIG3, LIG4, LIMCH1, LIMK2, LINS1, LIPC, LIPT2, LMF1, LMNTD1, LMO7, LMTK2, LMTK3, LOXL2, LPCAT1, LPIN1, LPP, LRATD2, LRBA, LRFN2, LRFN4, LRGUK, LRIF1, LRIG3, LRIT1, LRIT2, LRP10, LRP4, LRRC15, LRRC19, LRRC32, LRRC56, LRRC66, LRRC8E, LRRK2, LSS, LTBP1, LTBP2, LTF, LTN1, LUZP1, LVRN, LYPD3, LYPD4, LYPLAL1, LYST, MAMDC4, MAML3, MAN2A1, MANEA, MANSC1, MAP3K20, MAP3K4, MAP7D3, MAPDA, MAPK8IP1, MAPT, MARCHF10, MARCO, MARF1, MARK3, MASP2, MAST3, MASTL, MATK, MATN4, MAVS, MBD4, MC2R, MCM3AP, MCMDC2, MDC1, MECR, MEFV, MEGF8, MEOX1, MEP1A, MERTK, MET, METTL24, METTL4, MGLL, MIA3, MICAL1, MIDEAS, MIGA1, MILR1, MIS18BP1, MKI67, MLH3, MLIP, MLPH, MLXIP, MME, MMS19, MOCOS, MOGS, MORN2, MOV10L1, MOXD1, MPDZ, MPHOSPH6, MPHOSPH9, MRAP2, MROH9, MRPL32, MRPL38, MS4A2, MSH2, MST1, MST1R, MSTO1, MTARC2, MTCL1, MTERF2, MTIF2, MTMR11, MTO1, MTRF1, MTRR, MTUS2, MUS81, MVK, MXRA8, MYBBP1A, MYCBPAP, MYDGF, MYLK3, MYO18B, MYO19, MYO9A, MYOC, MYRF, MYT1L, NAA16, NAALAD2, NAF1, NAGK, NAT10, NAV3, NBAS, NBEAL1, NCAPD2, NCAPD3, NCAPG, NCAPG2, NCAPH, NCEH1, NCKAP5, NCOA4, NCOR1, NDRG1, NDUFS3, NECTIN1, NEIL1, NEIL3, NEK4, NEK8, NEMP2, NET1, NFAT5, NFKBID, NFKBIL1, NFXL1, NGLY1, NHSL1, NID2, NISCH, NLRC5, NLRP5, NME8, NMI, NOD1, NOL11, NOM1, NOTCH4, NPAS1, NPAT, NPFFR2, NPHP1, NPHP4, NPHS1, NR0B2, NR1H3, NRDE2, NRIP1, NRROS, NSD1, NSRP1, NT5C, NTN5, NUDCD1, NUDT13, NUDT17, NUDT18, NUP205, NUP210L, NUSAP1, NUTM1, NWD2, NYAP1, OCIAD1, OCRL, ODAD1, OLR1, OMA1, ORC2, ORC3, ORC5, ORC6, OSBP2, OSMR, OSTN, OTOL1, OTUD3, OTUD7B, OVCH2, OXNAD1, OXR1, OXTR, P2RX6, P4HA1, P4HTM, PACS2, PADI1, PADI4, PADI6, PAFAH2, PAICS, PALB2, PALM3, PAPLN, PAPPA, PAPPA2, PAQR8, PARD6B, PARP14, PARP2, PATJ, PBXIP1, PCARE, PCDH12, PCED1B, PCK1, PCK2, PCM1, PDCD1, PDE4DIP, PDXDC1, PDZD2, PDZD8, PDZK1IP1, PECAM1, PEPD, PERM1, PEX1, PFAS, PGLYRP2, PHACTR1, PHACTR2, PHF10, PHF14, PHLDB1, PHLDB2, PHRF1, PIF1, PIGG, PIGO, PIGW, PIGZ, PIK3IP1, PIKFYVE, PINK1, PIP5KL1, PIWIL4, PKD1, PKHD1, PKHD1L1, PKN3, PLA2G10, PLA2G2C, PLA2G4E, PLA2R1, PLAAT1, PLAU, PLB1, PLBD1, PLBD2, PLCB3, PLCE1, PLCZ1, PLEKHA4, PLEKHG2, PLEKHG4, PLEKHH1, PLEKHJ1, PLIN2, PLIN4, PLPP6, PLSCR4, PMEL, PMFBP1, PMS1, PNKP, PNLIP, PNPLA1, PNPLA2, POC1A, POC5, PODN, POLE4, POLI, POLK, POLN, POLR1E, POLR1F, POLR1G, POLRMT, POMT1, POP1, POU2F1, PPARGC1B, PPCDC, PPL, PPOX, PPP1R13B, PPP1R15A, PPP1R15B, PPP1R16A, PPP1R1A, PPP1R21, PPP1R26, PPP1R3A, PPP1R9A, PPP2R5C, PPP6R1, PPP6R3, PPRC1, PPT1, PRDM13, PRDM16, PREPL, PRIMPOL, PRKD1, PRMT2, PRMT2IP, PRMT9, PROS1, PROSER1, PROSER2, PROX2, PRR11, PRR14, PRRC2A, PRRC2C, PRRT3, PRSS23, PRSS36, PRUNE2, PRXL2A, PSD3, PSMD4, PTCH2, PTGDR, PTGR1, PTH2, PTPN22, PTPRC, PTPRF, PTPRN, PTPRQ, PTPRZ1, PUS1, PUS7L, PUSL1, PWWP3A, PXMP4, PYGL, PYROXD2, RAB11FIP2, RAB11FIP3, RAB11FIP4, RAB3GAP2, RABL6, RAD18, RAD51D, RADX, RAG1, RALGAPA2, RAPGEF1, RARS1, RASA1, RASAL1, RASGEF1A, RASGEF1C, RASL11A, RASSF4, RASSF6, RASSF7, RB1CC1, RBBP8NL, RBL2, RBM19, RBM28, RBM33, RBM44, RBM48, RBMS2, RCCD1, RCSD1, RDH12, RDH5, REC8, RECK, RELCH, RELT, REM1, RESF1, RETSAT, REV1, REV3L, REXO1, RFC1, RGS16, RGS18, RGS20, RGS22, RGS5, RGS9BP, RHAG, RHBDD1, RIC8A, RIF1, RIMBP2, RIN1, RINL, RITA1, RMDN2, RNASE6, RNASEL, RNF145, RNF151, RNF17, RNF180, RNF215, RNF32, RNF43, RNF6, ROM1, RP1L1, RPAP1, RPGRIP1L, RPP38, RPS6KC1, RREB1, RRP1B, RSF1, RSPH4A, RTL9, RTN4, RTTN, RUBCNL, RUNX3, RWDD2B, RXRA, RXYLT1, S100PBP, S1PR4, SAAL1, SACK1C, SACK1G, SACK1H, SAMD11, SAMSN1, SART1, SASS6, SAXO1, SAXO4, SAXO6, SCAF11, SCARB2, SCARF1, SCEL, SCLY, SCMH1, SCML2, SCN10A, SCN11A, SCN4A, SCN5A, SCRN1, SCRN3, SDC2, SDC4, SDCBP2, SDK1, SEBOX, SEC16A, SECISBP2, SEL1L3, SELL, SENP5, SERPINA5, SERPINC1, SERPINE1, SERPINE3, SERPINF1, SERPING1, SERPINI1, SETD1B, SETD3, SETD7, SETX, SFI1, SFMBT1, SFSWAP, SFTPB, SH2D5, SH3TC1, SH3TC2, SH3YL1, SHARPIN, SHOC1, SHROOM3, SI, SIRT5, SIRT6, SKOR1, SKOR2, SLAMF1, SLAMF6, SLC13A2, SLC13A3, SLC15A1, SLC16A4, SLC16A7, SLC17A1, SLC17A5, SLC18A1, SLC19A1, SLC19A2, SLC20A1, SLC22A16, SLC22A7, SLC23A3, SLC24A1, SLC26A9, SLC27A2, SLC27A6, SLC2A12, SLC35A5, SLC35D4, SLC36A2, SLC37A2, SLC37A3, SLC37A4, SLC38A1, SLC38A10, SLC39A4, SLC39A6, SLC3A1, SLC40A1, SLC41A3, SLC43A2, SLC44A4, SLC51A, SLC7A2, SLC7A6, SLC7A6OS, SLC8B1, SLC9A1, SLCO2A1, SLCO4C1, SLFNL1, SLIT3, SLK, SLX4, SMARCAL1, SMC1B, SMO, SMOC2, SMPDL3B, SMTNL1, SNX8, SOCS3, SORBS3, SOWAHB, SOX30, SPACA1, SPAG17, SPAG5, SPAG8, SPARCL1, SPATA21, SPC25, SPDL1, SPHKAP, SPICE1, SPIDR, SPOCD1, SPP1, SPR, SPTA1, SPTB, SPTY2D1, SRD5A1, SRFBP1, SRGN, SRRD, SSH2, SSR1, ST8SIA1, STAB2, STAC, STAG3, STEAP3, STEAP4, STIL, STIM2, STKLD1, STOX1, STRA6, STRA8, STRN, STRN3, STX18, SUGP1, SULT2B1, SUN2, SUOX, SURF2, SUSD1, SUSD3, SVEP1, SYCP2L, SYDE2, SYNE3, SYNGR4, SYNM, SYNPO2, SYT12, SYT13, SYTL2, SYTL3, SYTL4, SZT2, TACC2, TACC3, TAF1C, TAF2, TANC1, TANGO6, TAP1, TARBP1, TARS2, TASOR, TBATA, TBC1D2, TBC1D22A, TBC1D31, TBC1D5, TBCD, TBL3, TBX10, TBXT, TCEANC2, TCF25, TCN2, TCOF1, TDP2, TDRD1, TDRD12, TDRD6, TDRD7, TDRD9, TECPR2, TEDC1, TEFM, TEP1, TERF1, TERF2IP, TESK2, TET2, TET3, TEX11, TEX14, TEX35, TEX9, TFF2, TG, TGFBR3, TGM3, THAP12, THBD, THBS2, THEM5, THEMIS2, THSD1, THUMPD2, THY1, TICRR, TIGD5, TIMELESS, TIMP4, TINAGL1, TJAP1, TJP2, TJP3, TKFC, TLE6, TLR2, TLR6, TLR7, TMC5, TMEM106C, TMEM131L, TMEM132A, TMEM171, TMEM174, TMEM182, TMEM190, TMEM205, TMEM219, TMEM245, TMEM26, TMEM45B, TMEM51, TMEM63C, TMEM74B, TMEM86A, TMF1, TMPRSS11A, TMPRSS13, TMPRSS9, TMTC4, TMX3, TNC, TNFAIP2, TNFRSF11A, TNR, TNS1, TOMM34, TONSL, TOP2A, TOP3A, TOPAZ1, TOPBP1, TOR1AIP1, TOR1AIP2, TOX3, TP53, TP53I13, TPD52, TRADD, TRAF2, TRAF3IP3, TRANK1, TREML2, TRIB1, TRIM29, TRIM32, TRIM58, TRIM59, TRIM65, TRIM68, TRMT1, TRMT13, TRPM4, TRPM6, TRPV1, TRPV6, TSC1, TSC22D1, TSC22D2, TSGA10IP, TSHB, TSHZ3, TSNAXIP1, TSPAN3, TSPAN32, TSPAN8, TSPYL2, TSTD2, TTBK2, TTC22, TTC23, TTC27, TTC28, TTC29, TTC3, TTC5, TTC8, TTF1, TTF2, TTI2, TTLL4, TUBGCP2, TUBGCP6, TULP3, TULP4, TWF1, TXNDC2, TXNRD2, TYK2, TYMS, TYROBP, TYW3, UACA, UBA7, UBE2J2, UBE3B, UBE3D, UBXN1, UBXN10, UGGT2, ULK2, UMODL1, UMPS, UNC13D, UNC45A, UNC79, UPRT, URB1, URGCP, UROS, USF3, USP11, USP19, USP42, USP44, UTP20, UTRN, UVSSA, VARS2, VASN, VAV1, VAX2, VCF1, VDR, VEPH1, VEZT, VGF, VIL1, VILL, VIPR1, VIT, VMA12, VPS13C, VPS72, VSIG10L, VWF, WAS, WBP2NL, WBP4, WDFY4, WDR25, WDR27, WDR4, WDR44, WDR54, WDR62, WDR72, WDR73, WDR90, WDR97, WEE2, WFDC2, WHAMM, WIPF2, WNT10B, WRAP53, WRAP73, WRN, XDH, XKR9, XPA, XRCC4, XRCC5, XRRA1, XYLT2, YIPF6, YIPF7, YJU2B, YTHDF3, ZBBX, ZBTB11, ZBTB24, ZBTB35, ZBTB4, ZBTB40, ZBTB48, ZBTB49, ZBTB6, ZC3H12A, ZC3H12B, ZC3H12C, ZC3H3, ZC3H8, ZC3HAV1, ZCCHC8, ZCWPW1, ZDHHC1, ZDHHC24, ZFAND2A, ZFAND3, ZFAND4, ZFHX3, ZFPM1, ZFYVE16, ZFYVE26, ZFYVE9, ZHX3, ZMAT1, ZMYND15, ZNF142, ZNF205, ZNF235, ZNF236, ZNF280D, ZNF292, ZNF316, ZNF318, ZNF32, ZNF335, ZNF358, ZNF398, ZNF407, ZNF451, ZNF467, ZNF473, ZNF516, ZNF518A, ZNF598, ZNF606, ZNF667, ZNF697, ZNF777, ZNF786, ZNF804A, ZNF804B, ZNFX1, ZNRF3, ZPBP, ZPR1, ZSCAN10, ZSCAN25, ZSWIM3, ZSWIM9, ZW10, ZWILCH
Column: mmc10.xlsx-Table_S9-Unnamed_39

Paper: PMC8980745 (part 12 of 35)
